Paper: PMC10849949
Gene lists read by software from the paper's tables and supplementary files (Rummagene). Names were converted to human gene symbols, whatever the organism studied; row order is not kept.

Column: 41409_2023_2143_MOESM1_ESM.docx-0-Antigen
Genes (9): CD14, CD8A, PTPRC, CD19, SELL, CD24, CD38, CD4, CD27
